Gene lists read by software from the paper's tables and supplementary files (Rummagene). Names were converted to human gene symbols, whatever the organism studied; row order is not kept.

Genes (873): AARD, ABAT, ABCD3, ABHD14A, ABI3BP, ABL2, ABR, ACE, ACE2, ACER2, ACP3, ACRBP, ACSM1, ACTC1, ACVR1, ACYP2, ADAM20, ADAM32, ADAMTSL1, ADAMTSL4, ADGRF3, ADGRV1, ADIPOR1, AFAP1, AFF4, AGAP4, AGAP6, AGL, AKAP7, AKAP8L, AKR1C1, AKR1C3, ALDOB, ALK, ALLC, AMBRA1, AMER1, AMFR, AMPD1, AMY2B, ANGPT2, ANKDD1B, ANKRD17, ANKRD42, ANKRD45, ANKRD50, ANKRD55, ANKS1A, APBA1, APLF, APOL2, APOL6, ARAP2, ARB2A, ARFGEF2, ARFGEF3, ARHGAP18, ARHGAP25, ARHGAP26, ARHGEF28, ARHGEF3, ARHGEF33, ARHGEF37, ARHGEF6, ARID4B, ARIH1, ARMCX5, ARMH4, ARNT2, ARRDC3, ARSA, ARSB, ASAP1, ASAP2, ATF3, ATP10B, ATP2A2, ATP2B2, ATP4A, ATP5MC3, ATP6V0A4, ATP8A2, ATP8B4, ATXN7L3B, BACH2, BAG6, BAIAP2L2, BCAS3, BCL2L2, BCO1, BCO2, BEST1, BHLHE40, BLM, BLOC1S3, BMX, BPTF, BRD2, C12orf75, C2orf42, C2orf69, C3, C5, C5orf47, C6orf141, C6orf52, CA14, CACNA1E, CACNA1S, CACNA2D1, CACNA2D4, CACNB2, CAGE1, CALCOCO2, CALHM2, CCDC13, CCDC3, CCDC30, CCDC6, CCNL1, CDC50A, CDH3, CDH8, CDK11A, CDK2AP1, CDK6, CDKL3, CDR2, CEACAM1, CENPA, CEP85, CEP85L, CFAP251, CFAP54, CFAP57, CHD9, CHEK1, CHEK2, CIPC, CKAP2L, CLASP1, CLK1, CLPTM1L, CLRN1, CLSTN1, CLTRN, CMKLR2, CNTN2, CNTN4, CNTNAP2, CNTNAP4, COA4, COA7, COL12A1, COL28A1, COL5A1, COL6A3, COL8A1, COL9A2, COMMD9, COPS5, COPZ2, CPED1, CPM, CPNE5, CRABP2, CRACDL, CREB1, CREB5, CRIM1, CRYBG3, CSGALNACT1, CTSB, CTSZ, CTTNBP2, CUTC, CUX1, CYB5D2, CYLD, CYP2C18, CYP2C19, CYP3A5, CYP3A7, DAB2, DACH2, DCDC1, DCHS1, DCP1B, DCUN1D4, DDR2, DEF6, DENND2C, DENND4B, DHDH, DHRS7B, DIDO1, DIP2B, DIP2C, DISC1, DLG2, DLGAP1, DNAH17, DNAH2, DNAI3, DNAJB4, DNER, DNHD1, DPY30, DRC3, DRP2, DSE, DYNC1I1, DYRK2, ECM1, EDA2R, EFCAB6, EFCAB8, EFNB2, EFR3B, EGFR, EHF, EIF3J, EIF4A1, ELAPOR1, ENOX2, ENTPD1, EP400, EPAS1, EPC1, EPHA4, EPN3, EPOR, ERAP2, ERBB3, ERMN, ERP27, ESRRB, EVA1C, F5, FAF1, FAM111A, FAM184B, FAM193A, FAM194C, FAM209A, FAM217B, FAM220A, FAM86B1, FAS, FAT1, FBLN5, FBN1, FBXL17, FBXL8, FBXO30, FBXO38, FBXW10, FBXW4, FBXW7, FCGR1A, FDXACB1, FH, FIGNL1, FKBP3, FKBP9, FLVCR2, FN1, FNTA, FPGT, FRAT2, FREM3, FRS2, FRY, FSD2, FSTL4, FYN, GALNT2, GALNT3, GART, GBF1, GID4, GINS3, GIPC2, GLCCI1, GLIPR1L1, GLIS3, GNAS, GNLY, GOLGB1, GOLPH3, GOLT1A, GON4L, GPATCH2L, GPATCH8, GPM6B, GPR171, GPR61, GPRIN2, GPX3, GRAMD1B, GREB1, GRHL2, GSG1, GTPBP1, GUCY1A2, H6PD, HAL, HAUS3, HCN2, HDAC9, HEG1, HELZ, HEMK2, HERC2, HERC6, HES7, HIGD2B, HIPK2, HIPK3, HIVEP2, HMCN1, HNRNPH2, HOGA1, HOMER2, HOXA10, HSD17B4, HSF5, HTR4, HUWE1, HYAL4, HYCC2, HYDIN, IDH3A, IDS, IFFO2, IFI44, IFI44L, IFIH1, IFIT1, IGF2, IGF2R, IGSF1, IL12RB2, IL18R1, IL1R2, IL32, IL33R, IL36G, IL5, IL6ST, INSYN2A, IQCJ, IQUB, IRF1, ISCA1, ISG20, ITGA1, ITGA3, ITIH5, ITLN1, JADE1, JAK2, JMJD1C, JRK, KCNB1, KCND3, KCNJ15, KCNJ2, KCNK18, KCNMA1, KCNN1, KCTD14, KCTD6, KCTD7, KDM6A, KIAA0232, KIAA0825, KIAA1549L, KIAA2012, KIF2C, KIRREL1, KLF4, KLHL20, KLHL3, KLHL5, KLRC2, KLRK1, KMT2A, KMT2C, KMT2E, KPNA7, KRABD5, KSR1, L3HYPDH, L3MBTL1, LAMA1, LAMA4, LBHD1, LDHA, LDLRAD4, LEFTY2, LGR5, LHFPL3, LHX6, LMBR1L, LPP, LPXN, LRBA, LRP10, LRP2BP, LRRC10, LRRC17, LRRC37A3, LRRC66, LRRC73, LRRC8D, LRRN3, LSAMP, LSM11, LSM2, LSMEM1, LUC7L2, LUZP1, LY75, LYSMD1, LYSMD4, MANBA, MAP2, MAP4K4, MAPK6, MARK1, MAST4, MB, MB21D2, MBD4, MBD5, MCEE, MDM2, MED12, MED12L, MED13L, MED26, MEFV, MEGF11, METTL4, MFN1, MGAM2, MKX, MME, MPPED2, MRFAP1, MROH1, MRTFA, MSH6, MTERF2, MTERF4, MTF1, MTIF3, MTREX, MTUS2, MX2, MYCBP2, MYH15, MYL5, MYO1A, MYO3A, MYOC, MYOZ3, MYRF, MYRFL, MYSM1, NAALAD2, NAE1, NAV1, NAV2, NCALD, NCK1, NCKAP5, NEGR1, NEK10, NEMF, NFASC, NFAT5, NFIB, NFIC, NFIX, NFKB1, NFKB2, NFKBIA, NFKBIZ, NGEF, NHSL1, NKTR, NLGN1, NLGN3, NOP10, NOP56, NOS2, NOXRED1, NQO2, NR3C1, NRG4, NRP2, NSUN4, NT5C2, NUAK2, NUCLEOLIN, NUDT13, NWD1, NXF1, OARD1, OAS3, OASL, OGA, OGT, OLFML2A, OLR1, OPALIN, OTOGL, OTULIN, OXSM, PABPC1, PABPC4, PAK3, PAK5, PAN2, PAPPA, PARP14, PCDHB10, PCDHB9, PCF11, PCLO, PCNX2, PCSK5, PDCD2L, PDE2A, PDE4B, PDP1, PELO, PET117, PEX5L, PGA3, PGK1, PHACTR4, PHF2, PHF24, PI4KA, PIGC, PIGZ, PIK3R3, PIP4P2, PIP5K1B, PITX2, PIWIL4, PKD1L1, PKD2, PLA2G4C, PLA2R1, PLAUR, PLCB4, PLCD4, PLCG2, PLCH1, PLCL1, PLD5, PLD6, PLEKHA4, PLEKHA6, PLPPR1, PLXNA4, PMEPA1, PODXL, POGLUT2, POM121, PON1, POPDC2, POU2AF1, POU2F2, PPIL4, PPM1L, PPP1R7, PRDM6, PRIM1, PRKAB2, PRKCSH, PSMA6, PSMG1, PTCHD4, PTGS1, PTK2B, PTPN22, PTPRA, PTPRF, PTPRG, PTPRM, PTPRQ, PTPRS, PTRH2, PYGO2, RAB11FIP4, RAB33B, RAB44, RAB8B, RABEPK, RAD21L1, RAPGEFL1, RASL12, RBAK, RBM33, RBM48, RBM5, RBP1, RCAN1, RDH12, RDH14, RERE, RFX7, RGL1, RGS20, RGS22, RGS5, RHNO1, RHOJ, RNF149, RNF213, RPL36A, RPL37, RPL5, RPS10, RPS19, RPS6KL1, RTL10, RTN4IP1, RUNX1, S100A10, SAG, SAMD4A, SATB2, SAXO4, SCAND3, SCN3B, SCUBE2, SDC3, SDCBP2, SDK1, SEC16A, SEMA4A, SEMA6A, SEMA7A, SENP1, SERPINB5, SERPINI2, SERTAD3, SESN2, SETD5, SEZ6L2, SFR1, SHANK2, SIK3, SLC10A6, SLC12A1, SLC13A1, SLC13A3, SLC15A2, SLC16A2, SLC16A9, SLC17A8, SLC1A2, SLC1A3, SLC22A14, SLC23A2, SLC25A18, SLC25A28, SLC25A38, SLC26A4, SLC2A5, SLC30A7, SLC30A8, SLC35F1, SLC4A10, SLC6A12, SLC6A13, SLC71A1, SLC7A8, SLC8A3, SLC9A8, SLC9B1, SLIT3, SMAD3, SMCO2, SMG9, SMIM11, SMURF1, SNCAIP, SNPH, SNRNP35, SNRPD3, SNX29, SP100, SPAG9, SPATA18, SPATA6L, SPECC1L, SPG11, SPRED2, SPRY2, SPTLC1, SRCAP, SRGAP3, SRPK2, SS18L1, SSUH2, ST3GAL3, ST8SIA5, STXBP5L, SULT1C2, SUPT5H, SUSD6, SV2C, SVEP1, SVIL, SYNE3, SYNPO2, SYTL2, SZT2, TAF2, TAF7, TANC1, TAPBPL, TARDBP, TAS2R10, TAT, TBCEL, TBR1, TBX4, TCEAL9, TCF7, TENM2, TEP1, TET2, TG, TGM1, THOC1, THRB, THSD7B, TIAM2, TIGD6, TIMM10, TIMM10B, TLE4, TLL2, TMCC3, TMEM165, TMEM170A, TMEM184B, TMEM203, TMEM245, TMEM91, TNKS, TNNC2, TNNI1, TNNT2, TNRC6B, TOGARAM1, TOMM40L, TP53RK, TP63, TPCN1, TPH2, TPM1, TPO, TRABD2A, TRAF3, TRAPPC13, TRAPPC9, TRHDE, TRIM13, TRIM16, TRIM22, TRIM24, TRIM55, TRIM59, TRIM66, TRMT5, TSLIG3A, TTC17, TTC32, TTC6, TTC7B, TTN, TULP2, TULP3, TXLNG, TXNDC5, TYMP, UBN2, UBOX5, UBR4, UGT1A7, UNC5A, USP1, USP34, USP49, USP50, VANGL2, VAV3, VCAM1, VOPP1, VPS16, VWC2L, WDPCP, WDR26, WDR47, WDR49, WFIKKN2, WNK1, XAF1, ZBTB14, ZBTB20, ZBTB24, ZBTB25, ZBTB33, ZFHX4, ZFP1, ZFP62, ZGRF1, ZIC5, ZKSCAN1, ZNF121, ZNF181, ZNF197, ZNF213, ZNF248, ZNF253, ZNF274, ZNF280D, ZNF287, ZNF292, ZNF300, ZNF343, ZNF382, ZNF443, ZNF445, ZNF45, ZNF462, ZNF514, ZNF518A, ZNF529, ZNF551, ZNF559, ZNF580, ZNF587B, ZNF605, ZNF607, ZNF624, ZNF639, ZNF654, ZNF677, ZNF678, ZNF688, ZNF691, ZNF704, ZNF705A, ZNF75D, ZNF761, ZNF766, ZNF772, ZNF79, ZNF875, ZNFX1, ZPLD1, ZSWIM3, ZZEF1
Column: pone.0191983.s003.xlsx-SupTable1-Supplemental_Table1_Possible_Smad-dependent_transcripts
Caption: to focus on those ENSTs that had a Smad matrix similarity of ≥ 0.995 (**S1 Table**)  Possible Smad-dependent transcripts.RNASeq fold change values for potential Smad-dependent transcripts. The transcripts listed in this table had a Smad matrix similarity of ≥ 0.995.(XLSX)  Click here for additional data file

Genes (877): AARD, ABAT, ABCD3, ABHD14A, ABI3BP, ABL2, ABR, ACE, ACE2, ACER2, ACP3, ACRBP, ACSM1, ACTC1, ACVR1, ACYP2, ADAM20, ADAM32, ADAMTSL1, ADAMTSL4, ADGRF3, ADGRV1, ADIPOR1, AFAP1, AFF4, AGAP4, AGAP6, AGL, AKAP7, AKAP8L, AKR1C1, AKR1C3, ALDOB, ALK, ALLC, AMBRA1, AMER1, AMFR, AMPD1, AMY2B, ANGPT2, ANKDD1B, ANKRD17, ANKRD42, ANKRD45, ANKRD50, ANKRD55, ANKS1A, APBA1, APLF, APOL2, APOL6, ARAP2, ARB2A, ARFGEF2, ARFGEF3, ARHGAP18, ARHGAP25, ARHGAP26, ARHGEF28, ARHGEF3, ARHGEF33, ARHGEF37, ARHGEF6, ARID4B, ARIH1, ARMCX5, ARMH4, ARNT2, ARRDC3, ARSA, ARSB, ASAP1, ASAP2, ATF3, ATP10B, ATP2A2, ATP2B2, ATP4A, ATP5MC3, ATP6V0A4, ATP8A2, ATP8B4, ATXN7L3B, BACH2, BAG6, BAIAP2L2, BCAS3, BCL2L2, BCO1, BCO2, BEST1, BHLHE40, BLM, BLOC1S3, BMX, BPTF, BRD2, C12orf75, C2orf42, C2orf69, C3, C5, C5orf47, C6orf141, C6orf52, CA14, CACNA1E, CACNA1S, CACNA2D1, CACNA2D4, CACNB2, CAGE1, CALCOCO2, CALHM2, CCDC13, CCDC3, CCDC30, CCDC6, CCNL1, CDC50A, CDH3, CDH8, CDK11A, CDK2AP1, CDK6, CDKL3, CDR2, CEACAM1, CENPA, CEP85, CEP85L, CFAP251, CFAP54, CFAP57, CHD9, CHEK1, CHEK2, CIPC, CKAP2L, CLASP1, CLK1, CLPTM1L, CLRN1, CLSTN1, CLTRN, CMKLR2, CNTN2, CNTN4, CNTNAP2, CNTNAP4, COA4, COA7, COL12A1, COL28A1, COL5A1, COL6A3, COL8A1, COL9A2, COMMD9, COPS5, COPZ2, CPED1, CPM, CPNE5, CRABP2, CRACDL, CREB1, CREB5, CRIM1, CRYBG3, CSGALNACT1, CTSB, CTSZ, CTTNBP2, CUTC, CUX1, CYB5D2, CYLD, CYP2C18, CYP2C19, CYP3A5, CYP3A7, DAB2, DACH2, DCDC1, DCHS1, DCP1B, DCUN1D4, DDR2, DEF6, DENND2C, DENND4B, DHDH, DHRS7B, DIDO1, DIP2B, DIP2C, DISC1, DLG2, DLGAP1, DNAH17, DNAH2, DNAI3, DNAJB4, DNER, DNHD1, DPY30, DRC3, DRP2, DSE, DYNC1I1, DYRK2, ECM1, EDA2R, EFCAB6, EFCAB8, EFNB2, EFR3B, EGFR, EHF, EIF3J, EIF4A1, ELAPOR1, ENOX2, ENTPD1, EP400, EPAS1, EPC1, EPHA4, EPN3, EPOR, ERAP2, ERBB3, ERMN, ERP27, ESRRB, EVA1C, F5, FAF1, FAM111A, FAM184B, FAM193A, FAM194C, FAM209A, FAM217B, FAM220A, FAM86B1, FAS, FAT1, FBLN5, FBN1, FBXL17, FBXL8, FBXO30, FBXO38, FBXW10, FBXW4, FBXW7, FCGR1A, FDXACB1, FH, FIGNL1, FKBP3, FKBP9, FLVCR2, FN1, FNTA, FPGT, FRAT2, FREM3, FRS2, FRY, FSD2, FSTL4, FYN, GALNT2, GALNT3, GART, GBF1, GID4, GINS3, GIPC2, GLCCI1, GLIPR1L1, GLIS3, GNAS, GNLY, GOLGB1, GOLPH3, GOLT1A, GON4L, GPATCH2L, GPATCH8, GPM6B, GPR171, GPR61, GPRIN2, GPX3, GRAMD1B, GREB1, GRHL2, GSG1, GTPBP1, GUCY1A2, H6PD, HAL, HAUS3, HCN2, HDAC9, HEG1, HELZ, HEMK2, HERC2, HERC6, HES7, HIGD2B, HIPK2, HIPK3, HIVEP2, HMCN1, HNRNPH2, HOGA1, HOMER2, HOXA10, HSD17B4, HSF5, HTR4, HUWE1, HYAL4, HYCC2, HYDIN, IDH3A, IDS, IFFO2, IFI44, IFI44L, IFIH1, IFIT1, IGF2, IGF2R, IGSF1, IL12RB2, IL18R1, IL1R2, IL32, IL33R, IL36G, IL5, IL6ST, INSYN2A, IQCJ, IQUB, IRF1, ISCA1, ISG20, ITGA1, ITGA3, ITIH5, ITLN1, JADE1, JAK2, JMJD1C, JRK, KCNB1, KCND3, KCNJ15, KCNJ2, KCNK18, KCNMA1, KCNN1, KCTD14, KCTD6, KCTD7, KDM6A, KIAA0232, KIAA0825, KIAA1549L, KIAA2012, KIF2C, KIRREL1, KLF4, KLHL20, KLHL3, KLHL5, KLRC2, KLRK1, KMT2A, KMT2C, KMT2E, KPNA7, KRABD5, KSR1, L3HYPDH, L3MBTL1, LAMA1, LAMA4, LBHD1, LDHA, LDLRAD4, LEFTY2, LGR5, LHFPL3, LHX6, LMBR1L, LPP, LPXN, LRBA, LRP10, LRP2BP, LRRC10, LRRC17, LRRC37A3, LRRC66, LRRC73, LRRC8D, LRRN3, LSAMP, LSM11, LSM2, LSMEM1, LUC7L2, LUZP1, LY75, LYSMD1, LYSMD4, MANBA, MAP2, MAP4K4, MAPK6, MARK1, MAST4, MB, MB21D2, MBD4, MBD5, MCEE, MDM2, MED12, MED12L, MED13L, MED26, MEFV, MEGF11, METTL4, MFN1, MGAM2, MKX, MME, MPPED2, MRFAP1, MROH1, MRTFA, MSH6, MTERF2, MTERF4, MTF1, MTIF3, MTREX, MTUS2, MX2, MYCBP2, MYH15, MYL5, MYO18A, MYO1A, MYO3A, MYOC, MYOZ3, MYRF, MYRFL, MYSM1, NAALAD2, NAE1, NAV1, NAV2, NCALD, NCK1, NCKAP5, NEGR1, NEK10, NEMF, NFASC, NFAT5, NFIB, NFIC, NFIX, NFKB1, NFKB2, NFKBIA, NFKBIZ, NGEF, NHSL1, NKTR, NLGN1, NLGN3, NOP10, NOP56, NOS2, NOXRED1, NQO2, NR3C1, NRG4, NRP2, NSUN4, NT5C2, NUAK2, NUCLEOLIN, NUDT13, NWD1, NXF1, OARD1, OAS3, OASL, OGA, OGT, OLFML2A, OLR1, OPALIN, OTOGL, OTULIN, OXSM, PABPC1, PABPC4, PAK3, PAK5, PAN2, PAPPA, PARP14, PCDHB10, PCDHB9, PCF11, PCLO, PCNX2, PCSK5, PDCD2L, PDE2A, PDE4B, PDP1, PELO, PET117, PEX5L, PGA3, PGK1, PHACTR4, PHF2, PHF24, PI4KA, PIGC, PIGZ, PIK3R3, PIP4P2, PIP5K1B, PITX2, PIWIL4, PKD1L1, PKD2, PLA2G4C, PLA2R1, PLAUR, PLCB4, PLCD4, PLCG2, PLCH1, PLCL1, PLD5, PLD6, PLEKHA4, PLEKHA6, PLPPR1, PLXNA4, PMEPA1, PMS2, PODXL, POGLUT2, POM121, PON1, POPDC2, POU2AF1, POU2F2, PPIL4, PPM1L, PPP1R7, PRDM6, PRIM1, PRKAB2, PRKCSH, PRRC2B, PSMA6, PSMG1, PTCHD4, PTGS1, PTK2B, PTPN22, PTPRA, PTPRF, PTPRG, PTPRM, PTPRQ, PTPRS, PTRH2, PYGO2, RAB11FIP4, RAB33B, RAB44, RAB8B, RABEPK, RAD21L1, RAPGEFL1, RASL12, RBAK, RBM33, RBM48, RBM5, RBP1, RCAN1, RDH12, RDH14, RERE, RFX7, RGL1, RGS20, RGS22, RGS5, RHNO1, RHOJ, RNF149, RNF213, RPL36A, RPL37, RPL5, RPS10, RPS19, RPS6KL1, RTL10, RTN4IP1, RUNX1, S100A10, SAG, SAMD4A, SATB2, SAXO4, SCAND3, SCHIP1, SCN3B, SCUBE2, SDC3, SDCBP2, SDK1, SEC16A, SEMA4A, SEMA6A, SEMA7A, SENP1, SERPINB5, SERPINI2, SERTAD3, SESN2, SETD5, SEZ6L2, SFR1, SHANK2, SIK3, SLC10A6, SLC12A1, SLC13A1, SLC13A3, SLC15A2, SLC16A2, SLC16A9, SLC17A8, SLC1A2, SLC1A3, SLC22A14, SLC23A2, SLC25A18, SLC25A28, SLC25A38, SLC26A4, SLC2A5, SLC30A7, SLC30A8, SLC35F1, SLC4A10, SLC6A12, SLC6A13, SLC71A1, SLC7A8, SLC8A3, SLC9A8, SLC9B1, SLIT3, SMAD3, SMCO2, SMG9, SMIM11, SMURF1, SNCAIP, SNPH, SNRNP35, SNRPD3, SNX29, SP100, SPAG9, SPATA18, SPATA6L, SPECC1L, SPG11, SPRED2, SPRY2, SPTLC1, SRCAP, SRGAP3, SRPK2, SS18L1, SSUH2, ST3GAL3, ST8SIA5, STXBP5L, SULT1C2, SUPT5H, SUSD6, SV2C, SVEP1, SVIL, SYNE3, SYNPO2, SYTL2, SZT2, TAF2, TAF7, TANC1, TAPBPL, TARDBP, TAS2R10, TAT, TBCEL, TBR1, TBX4, TCEAL9, TCF7, TENM2, TEP1, TET2, TG, TGM1, THOC1, THRB, THSD7B, TIAM2, TIGD6, TIMM10, TIMM10B, TLE4, TLL2, TMCC3, TMEM165, TMEM170A, TMEM184B, TMEM203, TMEM245, TMEM91, TNKS, TNNC2, TNNI1, TNNT2, TNRC6B, TOGARAM1, TOMM40L, TP53RK, TP63, TPCN1, TPH2, TPM1, TPO, TRABD2A, TRAF3, TRAPPC13, TRAPPC9, TRHDE, TRIM13, TRIM16, TRIM22, TRIM24, TRIM55, TRIM59, TRIM66, TRMT5, TSLIG3A, TTC17, TTC32, TTC6, TTC7B, TTN, TULP2, TULP3, TXLNG, TXNDC5, TYMP, UBN2, UBOX5, UBR4, UGT1A7, UNC5A, USP1, USP34, USP49, USP50, VANGL2, VAV3, VCAM1, VOPP1, VPS16, VWC2L, WDPCP, WDR26, WDR47, WDR49, WFIKKN2, WNK1, XAF1, ZBTB14, ZBTB20, ZBTB24, ZBTB25, ZBTB33, ZFHX4, ZFP1, ZFP62, ZGRF1, ZIC5, ZKSCAN1, ZNF121, ZNF181, ZNF197, ZNF213, ZNF248, ZNF253, ZNF274, ZNF280D, ZNF287, ZNF292, ZNF300, ZNF343, ZNF382, ZNF443, ZNF445, ZNF45, ZNF462, ZNF514, ZNF518A, ZNF529, ZNF551, ZNF559, ZNF580, ZNF587B, ZNF605, ZNF607, ZNF624, ZNF639, ZNF654, ZNF677, ZNF678, ZNF688, ZNF691, ZNF704, ZNF705A, ZNF75D, ZNF761, ZNF766, ZNF772, ZNF79, ZNF875, ZNFX1, ZPLD1, ZSWIM3, ZZEF1
Column: pone.0191983.s003.xlsx-SupTable1-Unnamed_2

Paper: PMC5800665
